Paper: PMC6048762
Gene lists read by software from the paper's tables and supplementary files (Rummagene). Names were converted to human gene symbols, whatever the organism studied; row order is not kept.

Column: 12864_2018_4906_MOESM5_ESM.xlsx-Sheet2-Table_S4_Genes_of_significant_somatic_copy-number_alterations_in_ESCC
Caption: (7 amplifications and 23 deletions) and ECA (6 amplifications and 6 deletions) [20, 24, 2**5**]  Table S4. Genes of significant somatic copy-number alterations in ESCC. The copy-number GSCORE and FDR, the somatic copy-number statuses of each gene are based on JSTIC. A: amplification, D: deletion and N: neutral. (XLSX 34 kb)
Genes (19): BBS4 CDC27 CDKN2A DEFB115 DGCR6 EGFR FHIT GALC GOLT1B HIGD2B MYC PAK2 PLPP2 PPFIA1 RECQL SENP5 SLC6A3 TBCA TRIM49D1
